Paper: PMC8751030
Source: Rummagene, which extracts columns of genes from supplementary tables. Genes are given as human symbols even where the study used another organism, and not in the table's order.

Column: ijerph-19-00043.nxml--Number_1
Caption: including 20 men and 9 women, with ages varying from 22 to 55 (see **Table 1**)  Demographic information of participantsM16M17M18M19M20F1F2F3F4F5F6F7F8F9
Genes (8): F8 F5 F2 F7 UQCC2 F9 ATP5PF F3
